Paper: PMC8230213
Source: Rummagene, which extracts columns of genes from supplementary tables. Genes are given as human symbols even where the study used another organism, and not in the table's order.

Column: jpm-11-00535.nxml--Symbol
Caption: 16 candidate molecules, some of which are already in clinical use (Figure 6D and **Table 4**)  Candidate biomarkers from the list of 75 genes with pathogenic mutations in the large intestineAPCBRAFCTNNB1EGFRERBB2FLT1IGF1RKDRKITKRASMLH1PDGFRAPIK3CAPTENSMAD4TP53
Genes (16): KIT, PIK3CA, EGFR, PTEN, IGF1R, APC, CTNNB1, MLH1, FLT1, SMAD4, PDGFRA, TP53, KDR, ERBB2, KRAS, BRAF
